Gene lists read by software from the paper's tables and supplementary files (Rummagene). Names were converted to human gene symbols, whatever the organism studied; row order is not kept.

Genes (7): STAT4 STAT5A CD4 IFNG STAT1 TNF BHLHE40
Column: jtd-14-12-4938.nxml--Description
Caption: were positively linked with each of the 12 T-cell markers in lung adenocarcinoma (see **Table 2**)  Analysis of the relationship between ENTPD1 and the gene markers for several T cell types in the TIMER databaseCorTh1STAT4STAT1TNFIFNGTh1-likeBHLHE40CD4Th2STAT5ATregResting Treg

Paper: PMC9840027
